Paper: PMC12186250 (part 1 of 4)
Gene lists read by software from the paper's tables and supplementary files (Rummagene). Names were converted to human gene symbols, whatever the organism studied; row order is not kept.

Column: NIHMS2085662-supplement-1.pdf-6-Gene
Genes (36): RBP1 CYP26A1 TSC22D1 NRP2 BMP4 SOX11 HAND1 GOLIM4 S100A10 PDLIM1 ACTG1 HAS2 MYL4 TPM1 AP1S2 FOXP1 IFITM3 RHOBTB3 CCNI TUBB6 CXXC5 WLS TMEM98 NES SINHCAF KRT19 NFKBIA TUBB2A SRI PBX1 ZNF703 CALB2 APOA2 GATA6 L1TD1 GYPB

Column: NIHMS2085662-supplement-1.pdf-7-ANXA2
Genes (20): TRDN PMP22 PNRC1 SLC2A3 S100A11 TNNI1 TMEM185A KDR MOK GNAI2 LGALS1 FOXH1 EMP2 BNIP3 SH3GLB1 MFGE8 DNAJC15 APLNR WASF2 PKM

Column: NIHMS2085662-supplement-2.xlsx-Table_S1A-Gene
Genes (152): PNRC1 MOK NPM3 CYP26A1 RAC1 SRI TUBB2A TTN SOX11 TCEAL8 SERPINB9 ID2 RHOBTB3 L1TD1 HAPLN1 S100A10 ZNF703 PBX1 MYL4 NRP2 TRA2A KDR AP1S2 SVBP PMP22 VAMP8 HAND1 CRB2 SINHCAF YBX3 WLS MDK DNAJC15 SARAF S100A14 TMEM88 TNNI1 ENO3 KRT19 PRDX6 CAPZA1 GNAI2 BRI3 NPC2 VIM TMEM141 CXXC5 GLRX5 TUBB6 G3BP1 SERHL2 RBMX EMP2 CTSV ANXA2 LGALS1 NDUFA3 LDHA CYBA NES APOA1 MMP11 PFN2 CHCHD10 ESD GOLIM4 APOA2 MEST APLNR CDC42 GYPB IGFBP6 PFN1 MT-CYB MAGED2 MMP24OS IGF2 TMSB4X HAND2 PDLIM1 GATA6 CENPV FOXH1 H1-10 CRABP2 FOXP1 HLA-A COL6A2 DCXR ECI1 PTMS RPS20 UBXN1 S100A11 TMEM98 METRN ATF4 PTP4A2 CREG1 PPP1R1A MT-ND1 HNRNPH1 TGFB1 POLR2L EIF1B KRT8 WASF2 MT-ND2 P3H2 MIF TMEM185A PKM NFKBIA S100A13 MEIS2 NME4 VCAN SSU72 ROMO1 C1GALT1 CNTNAP2 MFGE8 TSC22D1 IGFBP2 RBP1 TRDN FN1 TPT1 CSRP2 ELAVL1 PPP1CB IGBP1 MT-ND4L PRXL2A NR6A1 NQO2 SH3GLB1 BMP4 SLC2A3 ACTG1 BNIP3 CCNI RTRAF TPM1 CALB2 IFITM3 PLD3 TUBB2B CD164 CYP1B1 HAS2 CCDC34

Column: NIHMS2085662-supplement-2.xlsx-Table_S1B-Gene
Genes (44): LBH CCN1 VMP1 MYL12A EIF1B JAG1 CSRP3 SYNPO2L MYL7 ATP2A2 LEFTY2 MDK ACTC1 PPP1R14C PAM CXCL14 EGR1 CAV1 CAMTA1 COL2A1 TBX5 MYH6 NPPA ACTA1 SFRP1 S100A4 TMSB4X RBMX CFL2 MYL2 NAV1 MYL4 MYL6 ANKRD1 A2M MYH7 TIMP1 CD63 NPPB IER3 FXYD6 C12orf75 POPDC1 CCN2

Column: NIHMS2085662-supplement-3.xlsx-4111_TEAD4_peaks-Nearest_Ensembl
Genes (1868): TAFA2 LIMS2 CSN3 NR5A2 KCNV1 KDM2B TERF1 MRTFB INSYN2A MACIR EIF1B GTF2A1L MGAT5 CLDN22 NDST4 AKAP12 FAM114A2 SH3GLB1 BZW2 CCDC125 SLC7A8 SHOX2 FGD6 OR5M1 ATP2B4 ABCA1 FGF18 SDHAF3 WDR17 CNTN6 PCDH10 GALC IFRD1 LBH PREP TRABD2B TPBGL DIPK2A HDAC9 SESN3 TP53AIP1 NECTIN3 CP BPGM SOX5 FOXN2 WDR72 HSPA12A PHF8 FREM2 PEG10 TIAM2 BCHE MKRN2OS ARB2A ARL4C EPHA7 DNAJC3 PPP4R3C IFIT3 ADGRL3 LY75-CD302 TENM4 ZBTB16 KLHL29 LEPR MYC SPANXN1 DENND2A GALNT5 BANK1 GCN1 COL6A3 GPR151 FBXL17 C11orf58 DCSTAMP ANK3 IL2RA DNAJB6 TMTC3 DHX36 GATA4 FRZB CCBE1 APOB SDC1 NTF3 CCDC33 PPFIA2 TRIM24 NSMAF MNS1 TSHB SFXN5 PHOX2B RP1 DIPK1A KRT8 DNAH6 GAB2 KLHL4 DERA ABI2 SORL1 SMIM3 TYRP1 ADCY8 TSPAN18 ACSS3 TMEM161B ACTL7B CSNK2A2 KIF21A KAT14 SPANXN4 INPP4B CNN3 MUC6 CTNNA2 CYTIP RAP2A RBMS3 FGGY CWC27 MAP3K7 DHRS3 MYRIP POPDC3 SATB2 LITAF RHOU NRP2 DIRAS3 DNER PPP1R2C DCDC2C HTR1E TPBG SGK1 GRM3 CDH12 DEPDC1B C6orf58 RETREG1 EXPH5 LRRC30 PRMT2IP DLD L3MBTL3 PDE8B KLHL1 NEK7 PDE11A CCDC191 MYO16 PDGFC GALR1 PIK3C3 TMEM178B COG3 NFXL1 PLEKHA5 P2RX7 COX7B2 ARHGAP20 TIPARP HSPG2 HIVEP2 TMEM47 STK3 CCDC71L ADAMTS12 SRGAP1 EPC2 PICALM DLC1 CCNY PCDH7 ACTBL2 MCTP1 TENT4A ADAM22 CDCA7L KRTAP19-8 GRAMD1C SLC14A2 WDR64 TCEAL8 ARHGEF9 MYOF ANAPC10 MITF ARHGAP22 ADAMTS17 TEX50 IGF1 AR CLEC16A TWIST1 TRIM44 FIBIN CAPZA3 CLCN3 SSTR4 SPCS3 SLC4A4 MTHFD2L IFT74 CALCRL DCBLD2 SLC5A8 PRDM14 WDR70 DHTKD1 MANEA ZC3H12A DMXL1 GC DNAH5 OSBPL6 LRTM2 TPH2 PDZRN3 FSTL4 DLG2 HPSE TBC1D1 SKIL ZAR1L CCNG1 ACKR4 ENPP2 SOX17 PTGR3 TSHZ3 MOXD1 NFASC COMMD7 RBM20 PIK3C2A ZC3HC1 B4GALNT3 CWF19L2 OR6Q1 CNTN5 UTRN SORT1 LNPK SPSB1 ANO10 REXO2 PDGFD AK5 HMGCLL1 PLOD2 PGS1 AMDHD1 NHLRC3 MTMR2 KCTD8 RHOB SLN SLC25A28 PDHA2 KCNMB3 HTR1A HEMK2 PALM2AKAP2 RXFP2 CYLC2 IPO5 GZMB FGF12 RTN4 NYAP2 CERKL FMN2 SH3GL2 DCUN1D1 PGBD5 B3GALNT1 SLC9C2 NID2 AIG1 AHI1 FCRL2 ZNF277 SAT1 PGCKA1 PPFIBP1 RNF180 PRSS23 ARL6 NCALD CNIH3 OSMR CXXC4 FAM170A SLC48A1 MED17 TAS2R1 COL1A2 ATG10 KLHL31 PLXDC2 LAMA2 ZNF236 GBA3 DOK6 PTPRM AREG USP54 PDLIM1 TMEM135 KCNH4 CRYGN UGT8 KEL UQCC5 CLEC2L TAB2 FAM180A AKNAD1 GALNT7 ADGRL4 DUSP16 ALDH1A1 TKTL2 TRAPPC9 CDHR3 FOXP1 RALA MGAM TMEM144 KIF4B SLC1A1 COX7A2 IL7 POU2AF2 FAM241A TEX13C WWOX MLIP CRISPLD1 TAL2 LAMA1 MGMT CXorf51B PPP1R3C CLEC14A SH3D19 SND1 GUCY1A1 KCNC4 RGS21 NGF MARCHF11 SCN8A VANGL2 TBC1D9 CSTF2T C18orf54 ADAMTSL4 ATXN7 CD38 TSSK1B SLC38A1 RCOR1 TTC29 DDI1 TSN PLA2R1 PRDM5 TBL1Y DYNC1I1 TM4SF20 MECOM SLC35F2 CAMK2G LRRC70 UBE2E3 CPA6 FAM171A1 AIMP1 ARHGAP32 TPO POSTN UCK2 MRGPRX4 ZBTB18 MTUS2 PLCL2 PLCE1 SLIT2 PITX2 SMARCA1 RHBG NCAM1 BRINP3 LBR RHOJ MSR1 MRPL33 FUT9 CTAGE1 ZFAT NUP35 STATH KDR CDKN2B RPS6KC1 TMEM106B GLIPR2 KPNA1 CDH7 PACRGL ZCCHC2 OR2F1 KCNV2 SESN1 EPB41L1 COL14A1 ZNF182 PCSK5 FGF13 BCL10 SLC37A2 PDE1A MINAR2 C7orf33 EFNA5 ADAMTS18 CENPC PDP1 LMNTD1 VWDE KCMF1 ATOH1 FLNB STAU2 SLITRK6 NUAK2 GCNT1 BECN2 KCNJ3 GMDS RIOK1 MAPK10 APOBEC4 UFL1 SLC25A31 STAT1 ITPR2 PDK1 WAC NELL1 ESD F5 PLEKHG1 CCDC172 EIF4E RDH14 PTBP2 PSME4 STMND1 FGFR1 RPL15 DDX47 GABPA SLC44A1 EEF1A1 CAPZA2 APOA2 DCTD VWC2 IMPG1 RAPGEF6 RIMS1 COL22A1 BCKDHB SFRP5 RBMS1 NPL EPHA4 NCOA3 SLC2A9 FZD4 ADAM12 RABGAP1L SYPL1 SLC36A3 JPH1 MYPN PTN SEL1L CHRM3 GCLC APCDD1 TLK1 TNFSF13B SSBP2 LRRC55 KCNU1 CNTNAP2 CLSTN2 DCAF4L2 KPNA3 MYOZ2 AADAT MYH15 TECRL AKAP13 TNNI3K HIP1 R3HCC1L MED12L GOT2 PLCZ1 GAPVD1 SVIL SORCS1 ECHDC1 FKBPL IL13RA2 HYI PIK3C2G NPAP1 GNG12 DNAJC24 SLC38A4 SCAF11 GYPA SETX PTCHD4 OLFM3 PLXNC1 RAI14 ADCY9 COL4A1 BHLHE41 SRPK2 MEI4 IQGAP2 CCDC196 GCA VGLL4 RFC3 ST8SIA1 ELOVL7 SP4 RAP2B FGF20 ELMO1 SMAD4 ATP6V0A4 FASLG ZNF281 STK33 PIRT MAPK4 PDE1C LYST ANO1 P2RY14 CDH5 PANX1 CARMIL1 CCDC42 NRSN1 SINHCAF ALX1 ETNK1 EMILIN2 LRP1B DAPP1 TFPI MXD3 MTMR12 EPHA5 UBE2W ZIC4 SMOC2 CYP26B1 SLC46A3 DHX32 ZNF592 TTC21A XPNPEP1 IRAK3 COL11A1 NUDT12 TGFB3 JADE1 ANK2 OR51E1 TMEM212 TACC1 ETNPPL UTY NOVA1 SAA1 DHFR RSU1 PKHD1L1 INHBA TENM2 CSTPP1 SLC16A7 ZSWIM2 DAOA SORBS1 PON1 PID1 ROR1 RSRP1 PITPNM2 DTNA PRG3 GMNC IZUMO3 DNAJC10 MTDH CLVS2 MRGPRX1 GRIP2 ELAPOR2 CFHR3 PCDH9 LIN9 STN1 LDB2 INTU ABCB11 NAP1L3 GPR171 FSTL5 GJA1 HMGB2 ADRA2A ACYP2 DLX6 FBXO38 DMAC1 RALYL CNTN4 CDCP2 ZBTB38 CRHBP SKAP2 TBXAS1 LGR5 JAK2 PAGE1 SETBP1 CRB1 ANKRD55 C11orf87 GPR22 BPNT2 VAMP3 COLEC12 MAN2A1 UBE3D BDNF BCL2L14 METTL24 STAC PCMTD1 THUMPD2 EIF3E ANK1 DDX52 HES1 ANKRD7 MBNL3 HUNK FHAD1 ARHGAP21 KHDRBS3 DNAH7 ARHGAP10 QTMAN SDSL ERICH3 RFPL4B ST8SIA2 UBE2V2 ATPSCKMT NDUFS4 SLC35F6 ERAP2 CDK6 PTGIS LRMDA MME C4orf33 KSR1 ITGA8 RPA4 NEUROD1 BMP2 RIMS2 POPDC2 TXLNB LCA5 HECW2 PLD5 LUM TMEM132D FZD1 TMTC2 GCSAML YWHAB DCAF12L1 ZDHHC14 NAALADL2 RBM7 OCLN HNMT PGM1 OR2D2 JMJD1C CDKL4 SPRED2 PIK3CG OXTR CPAP ATP6V0D2 LRFN5 MFSD1 LRATD1 CLDN1 SERPINA1 FGF2 LHX5 SLC34A2 SH2D4B OSTF1 NFIB CCL16 NANOS1 TET2 TMX4 PBX1 PDE7B TPK1 DUSP5 ROBO1 RNASE9 CGGBP1 MTTP KLHL13 SLC16A2 IVNS1ABP MYRFL ZNF703 CTNND2 CHODL ACSL1 LRRC4C KIF2A NCKAP1 ADAM29 KCND2 TACSTD2 MOCS1 PABPC5 NRXN1 HK2 MRPL55 PMVK PEX5L COP1 DCLK2 NBPF6 GRB14 SCYL3 SLX4IP NUDT9 AGTR1 ZBBX GAS2 RBMXL1 ZFHX3 NLGN1 LRRN1 GNRH2 UBAC2 SYT4 TRANK1 CDC42SE2 RNF19A OR6M1 PDE4D GPAT3 ANGPT1 COL23A1 PKHD1 BARHL1 COLEC10 ADAM9 PRKACB PDE9A STOX2 FBN2 ASCC3 STPG2 SDCBP CETN3 BATF2 ID4 PRG4 CCSER1 SLC24A2 CD34 COL25A1 ADRA1D ETFDH TK2 RAF1 LINGO2 ECRG4 OSR1 ST6GALNAC5 NTM POP5 DGKH UNC5C H3-5 TOMM6 TMEM150C VTA1 MAPRE3 HIVEP3 REG3G SLCO4C1 DHFR2 MBIP KICS2 SMAD7 PNPLA1 NELL2 B3GNT2 RHOBTB3 SPATS2L SYNJ2 ABCA13 FGF6 TFCP2L1 FGFBP3 SNAP25 GASK1B MSTN PTPN23 CYRIA BNC2 THEMIS CLDN14 ZFAND3 C12orf71 DUSP26 TM9SF2 GPR26 ST3GAL5 RIT2 SSTR1 ATXN7L3B IRX2 FBXO33 SPHKAP DNAH11 SYNPO2 IGFALS CAAP1 SPOCK3 NKAIN2 PTPRO PPP1R12A COL9A1 PLA2G12A SLC8A1 SCLT1 SGCD MARCO FRMPD4 RND3 STPG4 ZIC1 CCDC3 YTHDC2 PLPPR1 PROK1 FGG VCAM1 DOCK9 CHST9 CNOT10 GPC6 ST8SIA4 TMEM120A MRPL1 WWC2 BCAT1 ANO3 ARID1B TANK PPP1R12B TXK NOL4 PLPP3 APBA2 NOG SLC24A4 PAG1 C14orf180 ADGRA3 CXCR6 SLC7A11 RGMB CSNK1G3 ACTN4 AGA AP1S3 HIF1A ZFPM2 MACROD2 POU2F1 NTRK2 AP3B1 VPS13B RICTOR BMPER KCNH7 NNMT HPDL KCTD16 PAWR AGFG1 JCAD ARMC3 SCN10A SERTM2 VASH2 IER5L SETD2 TRAF3IP2 CACNB4 AEBP2 EDIL3 IGSF11 ADH7 TTC8 TNFSF11 PRMT6 RBM47 ASAP1 LNX1 TCF4 SOX6 ITSN1 DAPK1 PKN2 AJAP1 AUTS2 PWWP2A MAST4 SCN2A PKIA LRRC7 SATB1 SRBD1 TMC1 TSHZ2 GOLGA7 TNFSF10 SETMAR TNFAIP8 ZC3H15 FAM9B CNKSR2 KLF5 KIF26B LRGUK COL4A6 PDC EPHA3 SBSPON POT1 RAPGEF2 GPR135 IFT57 PHF3 CDC42EP5 NALF1 F11 RALB FAT1 SYT1 CALB2 RANGRF OTOL1 TES UGGT2 UFM1 MYLK CCL28 IRX1 CACNB2 ADCY10 GPAM AMPD3 XYLT1 NMBR SPATA13 CCDC149 SERINC3 OPRM1 POLE4 IFNA2 ZNF808 SHTN1 CLK4 AKAIN1 YAE1 ADAM19 ZNF717 GDNF ARL8B ST7 UGT2B10 APLNR MINDY4 THOC1 FAM3C MS4A5 CXCL13 VLDLR OVCH1 ACADM CYP26A1 SLC3A2 NFATC1 HEXB DGKB STK39 PLG CTTNBP2 NBEA SREK1IP1 CD14 TEAD1 TBX18 MED30 DEUP1 LAPTM5 TNFRSF11B GALNTL6 SST ST6GAL1 TNIP1 LAMC1 C1orf21 TAF1L TNS3 LY96 PCED1B MAML1 KCNN2 MYLIP RNF146 CSMD1 FIGN ADAMTS3 MC4R P2RX3 NRG3 PLD1 DPP4 PDCD6IP OLIG3 GDAP2 AHSA1 SLC1A3 SMARCA2 TMPRSS11B MB21D2 TM4SF5 SH3BGRL PDE8A HYDIN SYBU LRAT GBE1 TMEM45A UGT2A3 LRRCC1 LHFPL2 TTC23L PRKD1 SHB FNDC3A NMUR2 LCLAT1 ACSL3 CEP128 SPART TBX5 DAAM1 CAPN13 LMNB1 DROSHA DCBLD1 LRRTM3 ASB13 PPCDC VPS13A SC5D MBL2 ISX ITGB1 RPL26L1 MAG SHISA3 PABPC4L BRS3 CTSC MDH1 ERMN MED13L NOX4 ERC2 TP53I11 FOXD1 NEGR1 GPC4 CD200R1L BRINP1 CFAP299 SPP2 HCN1 PPARGC1A OSBPL9 UPP2 NEDD1 COBL SLC35D1 DDX50 DEPDC1 ARG1 ROBO2 HDGFL1 CD200 SLC37A3 MYO1B PCDH18 NCK2 HOXA1 GATA6 SP3 SACK1B DDX1 ACO1 ERVFRD-1 LUZP4 EEPD1 FRMD4B DCTN6 GSG1 MAP3K4 RARB LRRTM4 CNOT12 TFEC KIT PPP4R3A CYP2R1 CCN6 MAP2 IDH1 EGFLAM CUL1 COL21A1 EPHA6 MMP16 ZNF385D FMNL2 PIGS CRIPTO3 COX4I2 ZNF462 GPM6A SH2B3 GABRB2 PTPRR GPD2 FBXL7 XIRP2 B3GALT1 ADD3 PRR20C HHIPL2 GTF2IRD1 RAPGEF4 INVS CENPU PTAFR FOXN3 TRIM42 AKAP5 TAS2R16 GFRA1 ZBTB10 LGSN RELN TM4SF4 E2F7 AFF2 EDAR SLC2A14 CD226 CREBRF PPP1R3A TIMM21 DACH1 ATRNL1 LIN7A MBD4 CPA3 LRRC3B TNFRSF21 GLIS3 LRRN3 DSC1 RAB12 ECT2 DCAF8L1 KCTD12 TRABD2A GMPR MRPL3 LRRTM1 RGS18 SIPA1L3 SLITRK1 SMIM20 POU5F2 UNC13C PRR16 VEGFC PHLDA1 MMUT CNKSR3 LMO7 MAB21L2 DDX10 RSL24D1 UQCRFS1 DNAJC1 PSMD5 CYSLTR1 UPK1B DSEL KCNJ11 SNTG1 FAT3 SUCLG1 ANKRD50 ANXA1 BMPR1B PHF14 ARHGAP18 BLZF1 MMP20 APELA CDK19 METTL4 HSF2 NFKBIZ KCNQ5 FAM131B IKZF2 DCC RTRAF XPO1 ACSM4 ACTR3B ZWINT VRK2 BMP4 ZNF711 BOD1L2 KIAA1217 FAM171B ALOX15B FGFR2 TMEM215 KCNAB1 TFAM OR51E2 USP25 SOCS5 RYR2 PTPN14 CCL20 PPM1H UCN3 GPHN IL1RAPL2 ZIC3 PRICKLE1 NDFIP1 MID1 ASH2L HEG1 BMP10 MAGEB17 KANK1 SGCG SLC46A2 GZMA CD47 ARHGAP42 NALCN CDH8 GPATCH2 SERPINB5 FNDC1 GMCL1 CACNG1 DPH6 SSH2 STX18 LEAP2 ACSL6 RASSF10 CADPS2 NAV3 ERAP1 HNRNPA3 PACRG PRR5-ARHGAP8 QPCT WNT2 NXPH1 DLEU7 GYPC RPL10L USP13 TTLL2 GUCY1A2 TMPRSS11A EHF TXNDC8 CHML PPP1R8 PTX3 ZBTB20 CHST8 ANKRD30A DPH3 PALLD IL15 CPM NIBAN1 NDUFV2 SCN5A C2orf80 PPP6R2 ASIC5 FEZ2 APP COX7C OTOR TMEM117 FOXJ2 CAVIN2 SREBF1 SLC19A3 TNIK ADGRG6 NEK10 KCNH1 ASB17 TRIM9 CDK1 PSMB5 VPS50 TGFBR2 C7orf78 GHR LIX1 MLANA EPB41L3 TMTC1 THSD7B MCM9 PTPRT ISM2 ERBB4 SEMA3A ARFGAP2 WDSUB1 PTHLH CD36 ESRRG TNIP3 ZDBF2 SCHIP1 CST7 FAM107B SCIN NMNAT3 GRXCR1 TRIB1 FANCF KCNE1 RPRM BTBD3 CALD1 TBK1 EDNRA CD180 HACE1 MMADHC TMEM106C SMPX ARL4A IGFBP3 MGST2 FILIP1L PRKAR2B C2orf66 B3GLCT SELENOT G3BP2 GABRB1 LMBRD1 PKP2 HMBOX1 NENF NUCKS1 CDK14 TMEM178A FNTA SRPK1 EXOC6 CDH2 MROH2B RNF32 FAM234A FAM13A WNK1 C10orf105 SPATA9 ANKRD17 SYT16 PAM MBP RASGEF1B GRIK2 PPP1R1C LYZL1 IMMP2L HHAT SCRG1 FHIT CELF2 IGF2BP3 STRA8 NYNRIN KIAA1549 FBN1 GLYATL1 MYO10 SEPTIN11 ANKDD1B PAPSS1 SMAD2 ST18 NPVF NPFFR2 TMEM167A PLCL1 MYOM2 ETFBKMT USP2 TGIF1 PRKCH IL6R TRPS1 SYNPO2L CREM CDK20 HCCS DKK2 OR2F2 ATP1B1 ADGRB3 ZHX2 LYZ HSPA12B LSM8 SLC9A9 FBXL4 HABP2 RBPMS XKR9 SLCO3A1 IFT88 CDH18 KCTD3 RTKN2 TNS1 LHFPL6 GLDC AKAP6 SOX2 ANO4 KLHL32 RGS7BP PRELID2 SELE CHMP1B PPDPFL RGS1 PCLO CDH9 LIFR CEP78 MRAP2 NRXN3 ZZZ3 CAMK2D NKX2-6 NBAS OMA1 ST6GAL2 ADCY2 SNCAIP CDH19 TRAM1L1 STAB2 C1QL3 SPMIP3 GIMD1 NR1H4 TENT5A HTR3C INSC EGLN3 KCNK1 MGAT4C APLN RBM25 GPR149 LYPD1 TENM1 PTPN13 CEBPD TMEM200C TMEM68 NCAM2 SYT9 TCF12 HPCAL4 DORIP1 DOCK4 MAML3 NT5E CNBD1 PCSK1 RANBP3 URAD RAD23B VAC14 NKAIN3 TTR GRIA3 YY1 RPS29 POU4F1 NEDD4L DYNC2H1 YTHDC1 EML5 SOX11 GADL1 VAV3 OVGP1 NPY5R HYAL4 VPS13C CGA SLC4A3 LCORL STARD3NL LSR PCDH15 SULT1B1 STK26 MAGEB18 PLK2 NEMP2 KYNU ARL5B CRABP1 EPCIP BIRC3 FBXO15 GABRG1 TMEM200A AFG2A TNN AGK ADGRG7 ZC3H13 SLC35F5 DPYS SMCO4 ATP6V0A1 EXT1 ASB6 RORA NAP1L2 MAN1A1 MARCHF1 FRMD4A CCDC81 OBI1 RMND1 ZNF385B GPR45 LIF CPQ SLC22A2 TMEFF2 TLL1 ANXA10 B4GALT6 CDH6 KCNMA1 SLC35F3 CXCL2 AKR1E2 SOCS6 PALS2 PDE3A TLCD4 KCNS3 TCAIM TBC1D2 ATP13A4 CYSTM1 RPE RAG2 DUSP6 SLC16A9 LRIG3 SIDT1 MAPRE2 TRPM6 GXYLT1 SLC35F4 UST MPDZ SLCO6A1 SLAMF1 NAB1 PTPRQ RLN2 TMEM156 FABP5 PTK2 GYG1 RPA3 LMTK2 SPATA6 RASSF9 SASH1 ZBTB49 ANKFN1 WWP1 ZNF407 VEPH1 SLC22A1 KCNK9 RBFOX1 EXOC6B SCTR KCNE4 SH3TC2 EEF1E1 KITLG BICD1 MRPL45 TNFRSF19 P2RY1 MTR ZNF367 FEZ1 RNF182 ADGRV1 EPS8L3 COL12A1 MTNR1B HS6ST1 CSMD3 STXBP6 LRP2 GRID2 SMYD3 KLF4 STARD4 SH3RF1 UGT2B4 CLSTN1 SLC5A12 VWC2L SMNDC1 SNX16 RBIS CNTNAP5 FOXI2 SLC39A10 MAT2B GBP1 NR2F2 PRORP ST6GALNAC2 HOPX CWC22 FOXC1 C1orf226 PPP2R3A FOXF1 HECA FSCB ANGPTL3 SAMD5 DMD TMEM196 KBTBD8 LDLRAD4 ARSB FDX1 PTPRD SLC6A15 CXCL8 FNDC3B KCNIP4 MYO1E HS3ST5 ZP4 ARMC2 CHAC2 LUZP2 RFK BACH1 ANO6 LAMB4 PROK2 BRF2 CBLB NRG1 CABLES1 HTR1F NLRP3 MTNR1A HAPLN1 CCDC179 SULT1E1 SLC44A5 RDX SUCLG2 KIRREL1 MAP1LC3C NCOA2 ANXA3 TACR3 LARP7 ARL14EPL TSEN15 SELENOF FAM181B NR3C2 STMN2 GPALPP1 CSRNP3 SYDE2 SLC5A7 LAMA3 PRTG SLC38A11 SPPL3 FZD5 FABP6 MEF2D SLC15A5 GREM2 SPMIP2 PON2 PLCB4 PPIB DDX18 DCP2 TUSC1 FRMD6 TERB2 EVI5 ESR1 CTTNBP2NL ASAP2 DYRK1A MDGA2 GJB7 SMIM32 NPPB EXOC8 ZFP57 SEMA5B FAM186A ETV1 PLCH1 RHPN2 SLC16A12 MCF2 RASAL2 CYP4A11 MAP4 TEX47 ASB18 FAM110C EEA1 LIG4 TTN MRPL15 ALCAM STK24 SLC5A3 ART3 ATP5MC3 ABTB3 ZNF33B LRIG1 LLPH DDX53 GNAI1 LAMB1 POM121L12 ATP6V1H FTMT LDHB SLC25A36 TP63 GLRA1 TENM3 GNPNAT1 RAP1B EFEMP1 DPP10 ASAH1 FYB1 FSHR POMP DRAM1 PLAT HINT1

Column: NIHMS2085662-supplement-3.xlsx-4111_TEAD4_peaks-Gene_Name
Genes (1858): HTR1A ST8SIA2 AR CYLC2 FRMD4A RTN4 FGF6 LMNB1 SDHAF3 SLC48A1 EPHA6 FAM171B SUCLG1 CDH18 GMDS DDX18 CDH7 SREBF1 SLC37A2 GPATCH2 MTUS2 LLPH CXXC4 PKHD1 HYI KIF2A MMUT ABCA1 PLA2G12A H3-5 PDE8A EVI5 SCLT1 SASH1 KRTAP19-8 ARFGAP2 TECRL NYNRIN ANK2 BARHL1 IPO5 TSHZ3 POSTN VWDE LRRN1 IMPG1 RHOBTB3 GPR45 VRK2 FGF2 CHRM3 STMN2 NDUFS4 DMD RAP2A PTAFR MBL2 IFT74 SLC25A31 ASB17 SRGAP1 SMNDC1 TMEM144 LCORL FAM186A SIPA1L3 RALA SMOC2 CHST8 REXO2 AJAP1 TRIM42 RBM47 PIK3CG GPM6A KCMF1 SPATA6 TNFRSF11B ADGRV1 GABRB2 AMDHD1 DMXL1 IMMP2L NMUR2 GNG12 RIMS1 LAMC1 TRAPPC9 EHF PTPN14 PPFIA2 CD226 LRRN3 TNS1 HYDIN TMEM106B PANX1 CREM TCAIM ARL14EPL MCF2 PPM1H ANO4 SMAD2 TAFA2 MINDY4 RPL15 GALNT7 EPHA5 FKBPL RDX VWC2L KCNMA1 KCTD8 TAB2 BMPER C14orf180 LRRTM4 PTPRQ ZNF281 LITAF GMCL1 RPE LMBRD1 CAPZA2 CUL1 DCTN6 DCP2 CDH19 GALNT13 FGF12 MTTP CAMK2G ZDHHC14 RICTOR NDUFV2 NRSN1 KCNV1 ANKRD50 PDE4D FSTL4 TAS2R16 SETMAR RSL24D1 MYOZ2 ST6GAL1 MYRFL DOCK9 RHPN2 NOX4 PTPN23 LMO7 CWC22 STK39 KLHL32 CYRIA MMP16 MACIR EEA1 TMEM200A DPYS FGF18 PCDH18 ACSL6 ARL4A DHFR MCTP1 NELL1 GPR22 FOXF1 ADCY8 LRIG1 CYP26B1 IFRD1 PRTG MMP20 CAAP1 ZNF808 TWIST1 ARHGAP42 GYPC LRRTM3 COL14A1 RMND1 RCOR1 SLC25A28 SPRED2 CRB1 RETREG1 C11orf87 ZCCHC2 TRAM1L1 ARHGAP18 ZP4 TP63 CETN3 RNF182 STK26 TM9SF2 TP53I11 GBE1 EPHA3 NENF OPRM1 C1orf21 HAPLN1 DCC SPATA9 MTR PLG SDSL OSTF1 BTBD3 MRPL1 LIN7A UFM1 ETNPPL STARD3NL SAA1 B3GNT2 ANKRD55 TTR PLCB4 FREM2 INHBA EGLN3 GPC6 PPFIBP1 DNAJC10 STATH CSMD1 MYO1B SH3BGRL KANK1 KCNK1 HNMT VGLL4 SOX6 NUCKS1 DHRS3 HES1 RPA3 ADGRB3 MTHFD2L BMP4 XYLT1 NDST4 ADAM22 SLC5A8 CD14 STPG2 MRGPRX4 SLCO3A1 PEX5L CCN6 TAS2R1 FRZB SORT1 MINAR2 RASGEF1B GIMD1 SSTR4 PON1 COP1 TBX18 FABP6 SFRP5 ZSWIM2 PBX1 ARHGAP21 KLHL13 BZW2 VEGFC WNK1 ARHGAP10 NTM COL12A1 FLNB PRSS23 YY1 PPP1R8 PDE7B NBPF6 TBC1D2 TMEM120A TENM3 MID1 ST3GAL5 DNAJC24 DYRK1A ST8SIA1 ST6GAL2 CLDN1 SMYD3 GLRA1 ETV1 NFXL1 RDH14 IL1RAPL2 C11orf58 FYB1 TENM1 POPDC3 ANXA1 LDB2 RGS18 PGCKA1 GXYLT1 MGAT5 FOXN3 AP1S3 DMAC1 FILIP1L ALOX15B PDE9A RTKN2 PRG3 NBEA FAM171A1 ZC3H15 UGT2B4 HK2 CACNB4 MITF WDR64 JAK2 BICD1 RAPGEF2 AGK BCHE TAL2 FSTL5 KBTBD8 CPA6 POU5F2 VTA1 PCDH15 C1QL3 GRM3 TNFRSF21 AKR1E2 DUSP6 IKZF2 HIVEP2 ZBTB10 CAPZA3 PPARGC1A ALCAM KCNJ11 GPR171 ANGPT1 GYPA COLEC10 KCNK9 ACADM P2RX7 PTK2 SLN ZNF592 NEK7 SFXN5 CCSER1 TMEM150C ZFAT DPH3 CABLES1 DEPDC1 PTN RGMB SOX17 AIG1 PRKCH LRRC3B GLIPR2 C1orf226 COBL MB21D2 GRXCR1 EPHA7 ETFBKMT LGR5 MAGEB18 SERTM2 APLN LAMA1 FHIT KIF4B USP54 BANK1 ELAPOR2 SLITRK1 DSC1 GDNF PIRT ASB18 TMPRSS11A SLC35F6 SAT1 SPANXN4 PPP2R3A HUNK TENM4 CD180 LSM8 DAPP1 TSSK1B GTF2A1L PGBD5 CDC14C DTNA FZD5 HPSE EFEMP1 FTMT WDSUB1 GRIK2 BCL2L14 PDE11A GOLGA7 HPDL CPA3 DCDC2C MYO16 LUZP4 RNF180 DHX36 AK5 SP3 LAMB4 ZBBX ACSS3 CALCRL PICALM CAVIN2 ZIC3 MRAP2 TPH2 CPQ RIOK1 LRRTM1 SLC9C2 CDK14 ANKDD1B DNER CGGBP1 SH3GLB1 C18orf54 POU2F1 MYLK LRRC4C IVNS1ABP ST6GALNAC2 RBM25 IGF1 NT5E PDE8B CSTPP1 BPGM MME EPS8L3 HMGCLL1 FAM114A2 APBA2 FOXP1 HMBOX1 TBL1Y SMPX ADAM19 PRDM5 ANO10 FSCB BCL10 COG3 CCDC191 OSMR PDZRN3 KCNIP4 HEXB NR3C2 PTX3 LIN9 EPB41L3 UBE2V2 CYP2R1 CLK4 IGFALS SCN5A WDR17 MAP3K7 COLEC12 TSPAN18 AKNAD1 STXBP6 PREP ATP6V1H MACROD2 INVS ROBO1 NAALADL2 P2RX3 TEX47 RNF19A FBN1 MED17 NSMAF NPVF TKTL2 DUSP16 LUM FBXO15 CST7 PTPN13 LRATD1 EPB41L1 ITSN1 FEZ2 ADAM29 NGF TNFSF11 INSYN2A WWC2 NEDD1 PLPPR1 PROK1 FGF20 SPPL3 ARHGEF9 SCHIP1 NPFFR2 RAG2 TMEM178A CDC42EP5 CALD1 IRX1 FBXO38 PKN2 SYPL1 MAPK4 CEBPD YTHDC2 PDGFD METTL4 KSR1 LUZP2 APP MED13L ESR1 ARSB DLD PROK2 NID2 SPCS3 CRYGN CDH6 PIK3C3 RIMS2 CTSC CDH8 POU2AF2 TTC8 VPS13B TRANK1 ZAR1L CLSTN1 PAWR MROH2B PAM CCDC149 DPP4 ANO1 ATPSCKMT FOXD1 USP2 FZD1 TCF12 DIPK2A BMP10 SACK1B ANXA10 RHBG IGFBP3 CNTN5 ZNF385B GPR26 SH2D4B FMNL2 EXOC6B SOCS5 SLAMF1 SLCO4C1 APLNR SCN2A PDP1 SHTN1 HHAT GADL1 SMIM20 SMCO4 SESN3 ZZZ3 RGS7BP CCL28 ARL6 FBXL17 G3BP2 ATXN7L3B KLHL4 NCOA2 AUTS2 OXTR FIGN SULT1E1 EXOC8 TMEM167A CXCR6 HCCS STK3 F5 TRIM9 UGGT2 WWP1 SLC7A11 ARL8B PRMT2IP PPIB NR1H4 PLXNC1 PITX2 GBA3 NECTIN3 TP53AIP1 SPP2 TBX5 SMAD4 TLL1 ADCY9 MRGPRX1 KIRREL1 SLC16A2 IER5L FBXL4 ZFP57 VPS50 GZMA MAML1 OR6Q1 DGKB CSN3 PCSK1 AGA GUCY1A1 WNT2 CDK19 LIF TAF1L NEK10 SOX5 CSNK2A2 JADE1 PPP1R12A CHAC2 KIAA1217 KDR DCSTAMP CWC27 MGMT MTDH MAN2A1 ZBTB18 NALF1 RHOB MBP BRINP3 HEG1 SVIL LBH KPNA3 FGGY LRTM2 KCNE1 OR2F1 CCDC42 STAB2 C2orf66 CNBD1 NCKAP1 RASSF9 RABGAP1L WAC KDM2B NUDT9 ENPP2 TNIP3 PHF8 PSME4 E2F7 KLF4 SUCLG2 MSR1 COL25A1 UCN3 NOG NALCN PABPC4L PAGE1 GTF2IRD1 ZFAND3 MARCO SLX4IP MUC6 LRFN5 TCF4 MAGEB17 GCNT4 ETFDH NKAIN3 GCLC CTAGE1 TNIP1 CEP78 TMEM196 NFATC1 VWC2 ITGB1 RPS6KC1 NR2F2 MTNR1B GLYATL1 RBMXL1 KLF5 CPM CXCL8 NHLRC3 CCDC179 LDLRAD4 PDLIM1 KICS2 RANGRF GJB7 KEL PPP1R2C B3GALT1 OR51E1 TM4SF4 CDHR3 SLC46A2 PLCH1 GFRA1 IGF2BP3 BCKDHB ZWINT OSBPL6 IL2RA FAM180A MDH1 PCDH7 PLAT SCRG1 ANKFN1 ZBTB38 KLHL29 PID1 NRP2 ACSL1 NR5A2 ARL4C TBK1 HCN1 DDX50 MAML3 DNAH11 ATP6V0A4 SLC1A1 TRABD2A SC5D CXCL2 LRMDA ADAMTS18 SPOCK3 NEMP2 CDKL4 SLC8A1 CPAP C12orf71 RXFP2 EIF1B KCNN2 CDK6 NBAS XIRP2 INPP4B UGT8 MBNL3 FAM131B ZBTB49 TES LRP2 ANO3 LEAP2 TIPARP NKX2-6 CLEC2L VLDLR TSHZ2 CENPC SERPINA1 NLGN1 DPH6 RNASE9 TGFBR2 PTPRO CADPS2 ASAP1 HYAL4 TM4SF20 UTY NKAIN2 CRHBP SPMIP3 KHDRBS3 FNTA FRMD6 CHML FAT3 AIMP1 SMARCA1 SLC16A7 MEF2D CD200 FAM181B ASAH1 RAF1 ZC3H13 COMMD7 ARMC2 NFKBIZ TRIB1 CCL16 DCAF8L1 SELENOT ACTR3B NCAM2 TLCD4 MFSD1 TYRP1 POT1 PPDPFL ADGRG6 TBXAS1 MYRIP GCN1 PTGIS KCNH1 COX7A2 LY75-CD302 ERAP2 CDH2 DCBLD1 TLK1 COX7C FNDC3B TTN FBXL7 POPDC2 CYP26A1 HS3ST5 STAC SPSB1 ZNF277 COL21A1 IL7 ADD3 NEGR1 MAPRE2 SST HTR3C CD200R1L CLEC14A SEL1L TMEM215 FASLG SAMD5 FABP5 LCLAT1 CCDC172 PHOX2B EMILIN2 NPPB TNS3 LNPK PLCZ1 GMNC CLDN22 SLC2A14 BRS3 TM4SF5 HOXA1 GABPA WDR70 TCEAL8 GC USP13 PLK2 TNFRSF19 SOX2 YTHDC1 TMEFF2 RYR2 SLC38A11 TNNI3K ANKRD7 EPHA4 LYST GRID2 PLOD2 EXOC6 KRT8 RFPL4B GAB2 ADGRL4 PRR5-ARHGAP8 ZIC4 VPS13A SYNPO2 LNX1 GOT2 DLEU7 SHOX2 ADRA1D BRINP1 C6orf58 COL4A1 LIG4 PPP4R3A ST6GALNAC5 KIAA1549 PPP1R1C EEPD1 MANEA DOCK4 ABCB11 HHIPL2 RALB RAPGEF4 RPL26L1 KCNE4 BOD1L2 FOXN2 STK33 CNOT12 UBAC2 GPR135 ZNF385D CLCN3 RP1 GAS2 GPAT3 PHF14 TIMM21 TNFSF13B B3GLCT RPRM EIF3E MSTN UGT2B10 LAMA3 UPK1B CD38 CARMIL1 RBMS3 SATB1 PALM2AKAP2 P2RY1 DLC1 MLIP ARMC3 DCLK2 SPATS2L STX18 GRAMD1C DHX32 ARHGAP22 WWOX TMEM117 HEMK2 AP3B1 MAP1LC3C IL15 STN1 GPALPP1 SMIM3 PLPP3 BIRC3 TSEN15 CGA SELENOF LGSN ACTBL2 ATRNL1 HMGB2 OR6M1 TANK YAE1 TACSTD2 MKRN2OS VANGL2 DYNC1I1 UGT2A3 TBC1D9 MTMR12 OR5M1 SRBD1 PKIA AADAT COL22A1 CTTNBP2 AKAIN1 STRA8 EGFLAM FBXO33 TUSC1 KLHL1 PGM1 MPDZ HDAC9 CAPN13 DENND2A CNKSR2 COL4A6 CCDC3 SLC14A2 SLC36A3 SLC38A1 PRDM14 ANO6 SCAF11 TSN PLCL1 SLC22A1 NMNAT3 SYT9 DNAJB6 GYG1 TFAM BMPR1B PON2 SLC38A4 SND1 UQCRFS1 DERA EDAR GNPNAT1 RORA B3GALNT1 ASH2L MYLIP DCTD BPNT2 RGS1 PACRGL CRIPTO3 CRABP1 FUT9 ESD MGST2 AKAP12 ANKRD30A SLC37A3 OVGP1 RSRP1 GNAI1 RNF146 TRAF3IP2 CREBRF SMAD7 FOXC1 TIAM2 GABRB1 MXD3 DAPK1 NELL2 SLC5A3 ISX TPK1 CLEC16A RBPMS PLXDC2 SYBU OR2F2 ATP1B1 FOXI2 XPNPEP1 SP4 ART3 HABP2 THSD7B ACSM4 DSEL PRORP RBFOX1 DIRAS3 NTF3 RAB12 PRMT6 MGAT4C SELE DYNC2H1 LAMB1 ZNF236 MOXD1 SBSPON CD36 TEX13C RASAL2 SHB AKAP13 TXLNB GJA1 COL11A1 RPL10L ESRRG C10orf105 PTPRM NFIB SEMA5B PPP1R12B CCDC71L IFT88 CTNND2 SEMA3A TACC1 CCDC196 VAMP3 KCND2 NRXN3 SLC44A1 GALC UNC13C DUSP26 PRKACB SDC1 DGKH HSPA12B NTRK2 EPCIP UBE2W ADAM9 CLSTN2 TXK SORCS1 PTPRT NRG1 ADAMTS3 BNC2 SLC19A3 DHTKD1 KPNA1 NUAK2 CALB2 ARG1 TGIF1 UBE2E3 DORIP1 DNAJC1 MTNR1A ECT2 JPH1 ITPR2 SERINC3 COX4I2 KCNS3 IGSF11 MC4R EML5 EDNRA LRP1B ISM2 UST TXNDC8 PCMTD1 ZNF711 CCDC81 ASAP2 TNIK MAN1A1 CCNY SPART DLG2 LAPTM5 ERAP1 SLC5A12 PDCD6IP CD34 KCNH7 QTMAN MYO1E PCLO USP25 PPCDC PRR20C FAM13A AEBP2 CNOT10 SNCAIP AREG RAD23B MRPL45 TNFAIP8 TMEM135 SSH2 NUP35 PHF3 CNKSR3 TMEM156 KCNJ3 GALR1 SNX16 CNTNAP5 ACKR4 LHFPL6 ANK3 ADGRA3 RANBP3 PLEKHG1 LYPD1 STOX2 GCNT1 ABCA13 ARL5B CNTNAP2 ACTN4 MRPL33 B4GALT6 SLC6A15 FMN2 TMEM132D POMP PCSK5 SLC35D1 LIX1 STARD4 EDIL3 TMTC2 TOMM6 TPBG IL6R GPR151 SLITRK6 UFL1 FIBIN ADCY2 PCDH10 SNTG1 DLX6 TTC29 DUSP5 POLE4 NEDD4L LRIG3 CWF19L2 ATXN7 JCAD RALYL SCIN ARHGAP32 TMEM178B B4GALNT3 DEUP1 TMC1 YWHAB DNAJC3 ADGRL3 RPA4 PKHD1L1 TET2 SULT1B1 STAU2 CHMP1B SLIT2 PDE1C SH3GL2 INTU ALX1 LYZL1 POM121L12 MYO10 ZNF462 PIGS CTNNA2 CHST9 FAM107B SLC46A3 CP RASSF10 ACO1 LSR PRR16 GAPVD1 LYZ RBM7 CFHR3 FNDC3A KCNMB3 KCNAB1 ASIC5 SESN1 TTLL2 PRELID2 TFPI MS4A5 CSNK1G3 ANXA3 PPP6R2 STAT1 CDCA7L CDK1 BMP2 SORBS1 PRKD1 INSC CDC42SE2 CRISPLD1 BECN2 DNAH7 HSPA12A MAP2 NYAP2 NCALD PRG4 NAV3 GDAP2 SLC35F5 XKR9 NAP1L2 GPR149 ATOH1 ERMN MYH15 ADAMTSL4 IQGAP2 GMPR FAM241A HDGFL1 TFEC NAP1L3 MED12L SLC35F3 GASK1B DPP10 DDI1 RFC3 CXCL13 RFK L3MBTL3 ARID1B URAD UBE3D FSHR SH3TC2 MAPK10 GABRG1 NAB1 SLC25A36 GRIA3 TTC23L PTBP2 CCNG1 NPY5R CYSLTR1 COL1A2 KIT ITGA8 HS6ST1 SETX RPS29 IDH1 SETD2 IFNA2 ZHX2 ERC2 TMEM212 SYT16 KCTD16 SH2B3 PSMB5 CCDC33 PALLD PWWP2A MRPL55 THUMPD2 ERBB4 MECOM KAT14 TBC1D1 BLZF1 SREK1IP1 ELMO1 ADRA2A TMEM68 APELA IFT57 PDC ROBO2 PTPRR RARB BRF2 AKAP5 HTR1F R3HCC1L SLC35F2 CNN3 DRAM1 BCAT1 PACRG OSBPL9 NXPH1 CDKN2B CDH5 SCN8A MYPN SHISA3 NRG3 ASB13 THEMIS JMJD1C KIF26B PKP2 GBP1 AFF2 SLC4A4 ZNF182 RBMS1 OLFM3 RELN COL9A1 TMEM161B APOA2 METTL24 PITPNM2 PDHA2 TK2 SGCG HECA RLN2 TSHB REG3G TRPM6 PAG1 MYOM2 FGG IL13RA2 AGTR1 CDH9 FRMD4B TNN PRKAR2B RTRAF PLA2R1 OSR1 CD47 SMARCA2 FGFR1 NCOA3 GALNTL6 CDH12 OR51E2 HOPX TENT5A ASB6 GNRH2 SORL1 UTRN TMEM45A MRTFB ADH7 PDK1 FGFBP3 HIP1 SYNJ2 NIBAN1 MCM9 DIPK1A STMND1 SYT1 ZNF407 DCBLD2 FZD4 ACTL7B TENT4A MAB21L2 CCDC125 LBR LRRC7 GCSAML TMEM106C KLHL31 PTHLH ANGPTL3 SYT4 NCK2 OMA1 NEUROD1 ATP2B4 UQCC5 NOL4 ELOVL7 SRPK2 LMTK2 CHODL NCAM1 AFG2A ZIC1 RAPGEF6 ECHDC1 SH3RF1 GLDC ZBTB20 CTTNBP2NL SLCO6A1 NMBR VPS13C LRRCC1 XPO1 NPAP1 EIF4E DOK6 SGCD GRB14 HPCAL4 AMPD3 ZFPM2 CBLB CYTIP CCL20 POU4F1 BHLHE41 CLVS2 VCAM1 ERICH3 GPAM ATP6V0D2 AHI1 LIFR PPP1R3A LAMA2 DAAM1 TACR3 MEI4 TMPRSS11B SLC16A12 MAT2B MAP4 SSBP2 KCTD12 HACE1 MAP3K4 PABPC5 FHAD1 LCA5 EXT1 SIDT1 RNF32 TRIM24 SNAP25 LHX5 ZNF717 TMX4 MYOF ZFHX3 ALDH1A1 ATG10 FAT1 C4orf33 CXorf51B FAM9B SETBP1 UPP2 GLIS3 GCA NPL OCLN RIT2 DDX10 EFNA5 UNC5C RAI14 LRRC55 SCN10A SLC9A9 GPD2 C2orf80 SLC2A9 MAST4 HSPG2 SLC1A3 NANOS1 SCYL3 FGD6 PLD5 CSTF2T CSMD3 TPBGL PLD1 CDCP2 EEF1A1 ZNF367 NUDT12 RBM20 KYNU EXPH5 KCNH4 ZDBF2 MED30 ID4 TRIM44 SLC24A2 CNTN6 PSMD5 MMADHC VASH2 COL6A3 OR2D2 SRPK1 NNMT CENPU CLDN14 RAP2B LRGUK ARHGAP20 PNPLA1 AHSA1 SLC15A5 MAG EPC2 DHFR2 ABI2 CACNB2 ADCY10 FAM3C TMEM47 SOX11 LINGO2 SLC5A7 LY96 ABTB3 TMEM200C TERF1 ASCC3 DKK2 IRX2 SINHCAF NRXN1 ANAPC10 ADAM12 ST18 CELF2 HSF2 GPHN STK24 KCNV2 SKIL MGAM LMNTD1 IFIT3 RAP1B P2RY14 SPMIP2 DACH1 SERPINB5 TENM2 ATP5MC3 VEPH1 TGFB3 PPP1R3C AGFG1 FCRL2 CAMK2D MRPL15 POP5 PMVK CYSTM1 SLC34A2 DROSHA CEP128 CDK20 DAOA TRPS1 PRICKLE1 PEG10 HIF1A LRAT ROR1 SLC35F4 LEPR STPG4 PDE1A MTMR2 PTPRD GATA4 FAM110C BATF2 PGS1 SPATA13 CACNG1 MYC SYNPO2L OLIG3 FDX1 CSRNP3 PHLDA1 HNRNPA3 LHFPL2 RSU1 SYDE2 VAC14 SLC7A8 LDHB SATB2 APOB FGF13 PTGR3 PDE3A PIK3C2G DEPDC1B DDX52 WDR72 FANCF ZC3HC1 FAM234A CYP4A11 APOBEC4 SLC4A3 KCNU1 AKAP6 FBN2 CERKL NFASC HECW2 RHOU F11 ECRG4 SH3D19 SPHKAP SGK1 MNS1 DCAF12L1 APCDD1 CCDC7 RBIS OBI1 FRMPD4 ZBTB16 MAPRE3 SLC24A4 GREM2 TEAD1 NLRP3 IZUMO3 NOVA1 RND3 PTCHD4 CNIH3 HINT1 NDFIP1 SLC44A5 MLANA DNAH6 GRIP2 SDCBP KITLG TMTC1 KCTD3 LIMS2 ZNF703 DDX47 ETNK1 TMTC3 SKAP2 FOXJ2 UCK2 ACSL3 ATP13A4 BDNF SSTR1 PAPSS1 DCAF4L2 GHR HTR1E PCDH9 TNFSF10 EEF1E1 RGS21 ARB2A LRRC70 PCED1B FAM170A ADGRG7 PIK3C2A CFAP299 ADAMTS12 RHOJ GSG1 MBIP SOCS6 SPANXN1 ANKRD17 SLC22A2 GPC4 DCUN1D1 MRPL3 TERB2 ACYP2 MBD4 LARP7 PDGFC QPCT ERVFRD-1 COX7B2 GALNT5 GUCY1A2 KCNC4 ANK1 TPO KIF21A MDGA2 DDX1 SLC3A2 FEZ1 KCNQ5 ADAMTS17 C7orf33 ST8SIA4 GATA6 ZNF33B PLEKHA5 TFCP2L1 PLCE1 SLC39A10 DNAH5 GZMB FGFR2 OTOR MOCS1 FNDC1 VAV3 CCBE1 OVCH1 COL23A1 DDX53 THOC1 PPP4R3C LRRC30 SCTR CNTN4 SLC16A9 OTOL1 HIVEP3 TRABD2B
